Paper: PMC10710088
Source: Rummagene, which extracts columns of genes from supplementary tables. Genes are given as human symbols even where the study used another organism, and not in the table's order.

Column: pnas.2305713120.sd01.xlsx-Table_S1_210_genes-Gene_symbols_a
Genes (108): ABCA12, ACER2, ACTA2, ADRB2, AK3, ALDH1A3, ANK1, ARHGEF3, ASCC3, ASTN2, ATF3, ATG4A, BAX, BCL6, BRMS1L, BTG4, CALD1, CASP1, CDC42EP3, CDH10, CDH8, CDIP1, CEP85L, CES2, CLCA2, CLDN1, CMBL, COBLL1, COL7A1, CPEB4, CROT, CSNK1G1, CTSD, DCP1B, DERA, DHRS3, DMTN, DRAM1, DTX4, EFNB1, ELFN1, ELFN2, EPN3, EPS8L2, FANK1, FBXW7, FGF2, FUCA1, GDNF, GLS2, GNA14, GPR87, GPX1, HAAO, HHAT, ICAM4, IKBIP, ISCU, KCTD1, KIF5C, LAPTM5, LIF, LPXN, MCC, MGRN1, MIMS2, MMP2, MRPL49, MSX2, NGF, NHLH2, NTPCR, PARD6G, PCNA, PDE2A, PDE4C, PERP, PGAP1, PLXNB2, POLH, PTPRE, RAP2B, REV3L, RHOC, RNASE7, RPS19, RPS27L, SCN3B, SCN4B, SCRIB, SESN2, SLC12A4, SLC25A45, SLC30A1, SORL1, SP110, SULF2, TEX14, TLR3, TM7SF3, TMEM64, TP53AIP1, TRAF4, TRIM26, TRIM5, TRIML2, XPC, ZNF79
